Paper: PMC13602786
Source: Rummagene, which extracts columns of genes from supplementary tables. Genes are given as human symbols even where the study used another organism, and not in the table's order.

Column: 40478_2026_2363_MOESM2_ESM.xlsx-Feuil1-Unnamed_1
Genes (71): AGL ALDH1A1 ALDH1L1 ALDOC ALYREF APCS ASPN ATP1B4 ATP2A1 CAMK2D CASQ1 CIRBP CMBL CNRIP1 COL14A1 COL1A1 COL1A2 COL6A1 COL6A2 COL6A3 DCN DCTN2 DNAJA4 DPT DPYSL3 ETF1 FABP5 FBLN5 FBP2 GAPDH GMPR GNB1 GPD2 HSPB2 HUWE1 ITSN1 LDHA LNPEP LRRC20 MAP4 MYBPC2 MYH1 MYH14 MYH2 NANS NES NRAP OGN PFDN4 PFKM PGK1 PHKA1 PHKB PLS3 PPFIA3 PSMC2 PTMA PTPN11 PYGM RBM3 RPL19 RPL35A RPL38 SERPINH1 SYNC TPM4 TPPP3 TXLNB VCAN VIM XIRP2

Column: 40478_2026_2363_MOESM3_ESM.xlsx-Summary-Leading_Uniprot_Gene_Name
Genes (1526): A1BG A2M AAMDC AARS1 ABHD14B ABI3BP ABLIM1 ABLIM2 ACAA1 ACAA2 ACADM ACADS ACADSB ACADVL ACAT1 ACO1 ACO2 ACOT1 ACOT13 ACOT2 ACOT9 ACP1 ACSL1 ACSL3 ACSS1 ACTA1 ACTB ACTG1 ACTN1 ACTN2 ACTN3 ACTN4 ACTR1A ACTR1B ACTR2 ACTR3 ACY1 ACYP2 ADAMTS20 ADD1 ADH1B ADH1C ADH5 ADHFE1 ADIPOQ ADPRHL1 ADPRS ADSL ADSS1 AFG3L2 AFM AFP AGL AGO2 AGT AHCY AHCYL2 AHNAK AHSA1 AHSG AIFM1 AIMP1 AIMP2 AK1 AK2 AK3 AKAP12 AKAP9 AKR1A1 AKR1B1 AKR1C2 AKR1C3 AKR7A2 ALAD ALDH1A1 ALDH1B1 ALDH1L1 ALDH2 ALDH3A2 ALDH4A1 ALDH5A1 ALDH6A1 ALDH7A1 ALDH9A1 ALDOA ALDOC ALYREF AMBP AMPD1 ANK1 ANKRD1 ANKRD2 ANP32A ANXA1 ANXA11 ANXA2 ANXA3 ANXA4 ANXA5 ANXA6 ANXA7 AOC3 AP1B1 AP2A1 AP2M1 APCS APEH APEX1 APMAP APOA1 APOA4 APOB APOBEC2 APOD APOE APOH APOL1 APOO APOOL APPL1 APRT AQP1 ARCN1 ARF1 ARF4 ARHGAP1 ARHGDIA ARHGDIB ARL3 ARL6IP5 ARL8B ARPC1A ARPC2 ARPC4 ARPC5 ARPC5L ASAH1 ASPH ASPM ASPN ASS1 ATAD3A ATIC ATL3 ATP1A1 ATP1A2 ATP1B1 ATP1B4 ATP2A1 ATP2A2 ATP2A3 ATP5F1A ATP5F1B ATP5F1C ATP5F1D ATP5F1E ATP5IF1 ATP5MC1 ATP5ME ATP5MF ATP5MG ATP5MK ATP5PB ATP5PD ATP5PO ATP6V1A ATP6V1B2 AZGP1 BAG3 BAZ1B BCAM BCAP31 BCAT2 BCKDHB BCL2L13 BDH1 BDH2 BGN BIN1 BKGD BLMH BLVRA BLVRB BMS1 BPGM BSG BTF3 BTF3L4 BZW2 C1QA C1QB C1QBP C1QC C3 C4A C4B C4BPA C4orf54 C5 C7 C9 CA1 CA2 CA3 CAB39 CACNA1S CACNA2D1 CACNB1 CACNG1 CACYBP CALD1 CALR CALU CAMK2A CAMK2B CAMK2D CAMK2G CAND1 CAND2 CANX CAP1 CAP2 CAPG CAPN1 CAPN2 CAPN3 CAPNS1 CAPZA1 CAPZA2 CAPZB CARNS1 CASQ1 CASQ2 CAST CAT CAV1 CAV2 CAV3 CAVIN1 CAVIN2 CAVIN3 CAVIN4 CBR1 CCT2 CCT3 CCT4 CCT5 CCT6A CCT7 CCT8 CD36 CD59 CD81 CD9 CDC37 CDC42 CDH13 CDV3 CELF2 CEP70 CES2 CFB CFH CFHR1 CFI CFL1 CFL2 CHCHD2 CHCHD3 CILP CILP2 CIRBP CISD1 CKAP4 CKB CKM CKMT2 CLEC3B CLIC1 CLIC4 CLIP1 CLTC CLU CMA1 CMBL CMPK1 CMYA5 CNBP CNDP2 CNN1 CNN3 CNRIP1 COBL COL12A1 COL14A1 COL15A1 COL18A1 COL1A1 COL1A2 COL3A1 COL4A1 COL4A2 COL5A1 COL5A2 COL6A1 COL6A2 COL6A3 COL6A6 COMT COPA COPB2 COPG1 COPS2 COPS3 COPS4 COPS6 COPS7A COPS8 COQ10A COQ3 COQ5 COQ6 COQ7 COQ8A COQ9 CORO6 COX4I1 COX5A COX5B COX6A2 COX6B1 COX6C COXFA4 CP CPA3 CPNE1 CPNE3 CPPED1 CPT1B CPT2 CRAT CRIP2 CRKL CROCC CRYAB CRYZ CS CSE1L CSNK2A1 CSRP1 CSRP3 CST3 CSTB CTBP1 CTSB CTSD CTSG CTTN CUL3 CUL5 CUTC CYB5B CYB5R1 CYB5R3 CYC1 CYCS CYRIB CZIB DAG1 DARS1 DBI DBN1 DCN DCPH1 DCTN1 DCTN2 DCXR DDAH1 DDAH2 DDB1 DDI2 DDOST DDT DDX1 DDX17 DDX19B DDX39B DDX3X DDX6 DECR1 DES DGLUCY DHRS7 DHRS7B DHRS7C DHX9 DLAT DLD DLST DMD DNAJA2 DNAJA4 DNAJB4 DNAJB6 DNM1L DNM2 DNMBP DNPEP DNPH1 DPP3 DPT DPYSL2 DPYSL3 DSG1 DSTN DTNA DUSP3 DYNC1H1 DYNC1I2 DYNC1LI1 DYNLL2 DYSF ECH1 ECHS1 ECI1 ECI2 ECPAS EDF1 EEF1A1 EEF1A2 EEF1B2 EEF1D EEF1G EEF2 EFEMP1 EHBP1L1 EHD1 EHD2 EHD4 EIF2S1 EIF2S2 EIF2S3 EIF3A EIF3B EIF3C EIF3D EIF3E EIF3G EIF3I EIF3J EIF3L EIF3M EIF4A1 EIF4A2 EIF4G1 EIF4G2 EIF4H EIF5 EIF5A ELAVL1 ELOB ELOC EMD EMILIN1 EMSY ENDOD1 ENDOG ENO1 ENO2 ENO3 ENOPH1 EPB41 EPB41L2 EPB42 EPDR1 EPHX1 EPRS1 ERC1 ERH ERLIN2 ERP29 ERP44 ESD ESYT1 ESYT2 ETF1 ETFA ETFB ETFDH F12 F13A1 F2 FABP3 FABP4 FABP5 FAH FAHD1 FAHD2A FAM162A FARSA FARSB FASN FAU FBLN1 FBLN2 FBLN5 FBN1 FBN2 FBP2 FDPS FECH FERMT2 FGA FGB FGG FH FHL1 FHL3 FHOD1 FIS1 FITM1 FKBP1A FKBP3 FLNA FLNB FLNC FLOT1 FLOT2 FMN2 FMOD FN1 FN3K FSCN1 FSIP2 FTH1 FTL FUNDC2 FUS FXR1 GALM GAMT GANAB GAPDH GARS1 GART GATD3 GBE1 GBP1 GC GCLM GDI1 GDI2 GET3 GGCT GGT5 GLIPR2 GLO1 GLOD4 GLUD1 GMPR GNA11 GNAI2 GNAS GNB1 GNB2 GNPDA1 GOT1 GOT2 GPD1 GPD1L GPD2 GPI GPS1 GPT GPX1 GPX3 GPX4 GPX7 GRB2 GRHPR GSN GSPT2 GSR GSS GSTA1 GSTK1 GSTM1 GSTM2 GSTM3 GSTO1 GSTP1 GSTT1 GSTZ1 GYG1 GYS1 H1-0 H1-10 H1-2 H1-4 H1-5 H2AC18 H2AC4 H2AX H2AZ1 H2BC21 H2BC4 H3-3A H3-7 H3C15 H4C1 HADH HADHA HADHB HAGH HBA1 HBB HBD HBG1 HBG2 HDGF HDHD2 HDHD5 HEBP1 HEBP2 HHATL HIBADH HIBCH HINT1 HK1 HLA-A HLA-B HLA-DRA HMBS HMGB1 HMGB2 HMGCL HMGN2 HNRNPA0 HNRNPA1 HNRNPA2B1 HNRNPA3 HNRNPAB HNRNPC HNRNPD HNRNPDL HNRNPF HNRNPH1 HNRNPH3 HNRNPK HNRNPL HNRNPM HNRNPU HP HP1BP3 HPRT1 HPX HRC HRG HSD17B10 HSD17B12 HSD17B4 HSD17B8 HSDL2 HSP90AA1 HSP90AB1 HSP90B1 HSPA1A HSPA2 HSPA4 HSPA5 HSPA6 HSPA8 HSPA9 HSPB1 HSPB2 HSPB3 HSPB6 HSPB7 HSPB8 HSPD1 HSPE1 HSPG2 HUWE1 IAH1 IARS2 IDH1 IDH2 IDH3A IDH3B IDH3G IDI2 IGFN1 IGLL5 ILF2 ILF3 ILK IMMT IMPA1 IMPA2 IMPDH2 IPO5 IPO7 IQGAP1 ISOC1 ISOC2 ITGA7 ITGB1 ITGB1BP2 ITIH1 ITIH2 ITIH4 ITIH5 ITSN1 IVD JCHAIN JPH1 JPH2 JSRP1 KARS1 KATNAL2 KCTD12 KERA KGD4 KHDRBS1 KIF4A KIF5B KLHL40 KLHL41 KNG1 KPNA3 KPNA4 KPNB1 L2HGDH LACTB LAMA2 LAMA4 LAMA5 LAMB1 LAMB2 LAMC1 LAMP1 LAMP2 LANCL1 LAP3 LASP1 LDB3 LDHA LDHB LDHD LGALS1 LGALS3 LHPP LMAN1 LMCD1 LMNA LMNB1 LMNB2 LMOD2 LMOD3 LNPEP LONP1 LPP LRP1 LRPAP1 LRPPRC LRRC20 LRRC39 LRRC47 LTA4H LUM LYPLA1 LYPLAL1 MACROD1 MACROH2A1 MAOB MAP2 MAP2K1 MAP2K2 MAP2K3 MAP2K6 MAP3K20 MAP4 MAPK1 MAPK12 MAPRE1 MAPRE2 MAPRE3 MAPT MAT2A MATR3 MAVS MB MBNL1 MCAM MCTS1 MCU MDH1 MDH2 ME1 ME2 METAP2 MFAP4 MFAP5 MGST3 MICOS10 MICOS13 MLEC MLF2 MLH3 MLIP MPC1 MPC2 MPI MPP1 MPST MPV17 MSN MT-ATP6 MT-CO1 MT-CO2 MT-ND1 MT-ND4 MT-ND5 MTAP MTCH2 MTHFD1 MTX2 MUSTN1 MVP MYBPC1 MYBPC2 MYBPH MYH1 MYH10 MYH11 MYH13 MYH14 MYH15 MYH16 MYH2 MYH3 MYH4 MYH6 MYH7 MYH8 MYH9 MYL1 MYL11 MYL12B MYL2 MYL3 MYL4 MYL5 MYL6 MYL6B MYL9 MYLK MYLK2 MYO18A MYO1C MYOC MYOM1 MYOM2 MYOM3 MYOT MYOZ1 MYOZ2 MYOZ3 MYPN NACA NAGK NAMPT NANS NAP1L1 NAP1L4 NAPA NAPRT NARS1 NAXD NAXE NCAM1 NDRG1 NDRG2 NDUFA10 NDUFA11 NDUFA12 NDUFA13 NDUFA2 NDUFA5 NDUFA6 NDUFA7 NDUFA8 NDUFA9 NDUFB10 NDUFB11 NDUFB3 NDUFB4 NDUFB5 NDUFB6 NDUFB7 NDUFB9 NDUFC2 NDUFS1 NDUFS2 NDUFS3 NDUFS4 NDUFS5 NDUFS6 NDUFS7 NDUFS8 NDUFV1 NDUFV2 NEB NEDD8 NEK9 NES NEXN NIBAN1 NID1 NID2 NIPSNAP2 NIPSNAP3A NIPSNAP3B NIT2 NLRX1 NME1 NME2 NNMT NNT NONO NOSTRIN NPEPPS NPLOC4 NPM1 NQO2 NRAP NSFL1C NT5C NT5C1A NT5C3A NTMT1 NTPCR NUCKS1 NUCLEOLIN NUDT16 NUTF2 OBSCN OCIAD1 OGDH OGN OLA1 OLFML1 OPA1 OPLAH ORM1 ORM2 OTUB1 OXCT1 OXSR1 P4HB PA2G4 PABPC4 PACSIN3 PADI2 PAFAH1B1 PAFAH1B2 PAICS PAK2 PALLD PALMD PARK7 PARP1 PARVA PARVB PBXIP1 PCBD1 PCBD2 PCBP1 PCBP2 PCMT1 PCOLCE PCYOX1 PDAP1 PDCD6 PDCD6IP PDGFRB PDHA1 PDHB PDHX PDIA3 PDIA4 PDIA6 PDLIM1 PDLIM3 PDLIM5 PDLIM7 PDXK PEBP1 PEPD PERM1 PFDN4 PFKL PFKM PFN1 PFN2 PGAM1 PGAM2 PGD PGK1 PGLYRP2 PGM1 PGM5 PGP PGRMC2 PHB1 PHB2 PHGDH PHKA1 PHKB PHKG1 PHPT1 PIGM PIN1 PITHD1 PKM PLCD4 PLEC PLEK PLG PLIN1 PLIN2 PLIN3 PLIN4 PLIN5 PLN PLS3 PLXNC1 PMPCB PNP PNPO PON1 POSTN PPA1 PPA2 PPBP PPFIA3 PPIA PPIB PPIF PPIL1 PPIL3 PPM1A PPM1B PPP1CB PPP1R12B PPP1R3A PPP1R7 PPP2CA PPP2R1A PPP2R2A PPP2R5A PPP3CB PRDX1 PRDX2 PRDX3 PRDX4 PRDX5 PRDX6 PRELP PREP PRG2 PRKAA2 PRKAB2 PRKACA PRKACG PRKAG1 PRKAR1A PRKAR2A PRKCSH PRKDC PRKRA PRMT1 PROB1 PRPS1 PRXL2A PSMA1 PSMA2 PSMA3 PSMA4 PSMA5 PSMA6 PSMA7 PSMB1 PSMB2 PSMB3 PSMB4 PSMB5 PSMB6 PSMB7 PSMC1 PSMC2 PSMC3 PSMC4 PSMC5 PSMC6 PSMD1 PSMD11 PSMD12 PSMD13 PSMD14 PSMD2 PSMD3 PSMD4 PSMD5 PSMD6 PSMD7 PSMD8 PSME1 PSME2 PTBP1 PTER PTGES2 PTGES3 PTGR2 PTMA PTPA PTPN11 PURA PURB PYGB PYGM QARS1 QDPR RAB10 RAB11B RAB14 RAB1A RAB1B RAB21 RAB2A RAB5B RAB5C RAB6A RAB7A RAC1 RACK1 RAD23A RAD23B RALY RAN RANBP1 RAP1B RARS1 RBBP4 RBM3 RBMX RBP1 RBP4 RCN1 RDX REEP5 RHOA RNF123 RNH1 RNPEP ROMO1 RPIA RPL10 RPL10A RPL11 RPL12 RPL13 RPL13A RPL14 RPL15 RPL17 RPL18 RPL18A RPL19 RPL21 RPL22 RPL23 RPL23A RPL24 RPL26 RPL27 RPL28 RPL3 RPL30 RPL31 RPL35 RPL35A RPL38 RPL3L RPL4 RPL5 RPL6 RPL7 RPL7A RPL8 RPL9 RPLP0 RPLP2 RPN1 RPN2 RPS10 RPS11 RPS12 RPS13 RPS14 RPS15 RPS15A RPS16 RPS17 RPS18 RPS19 RPS2 RPS20 RPS21 RPS23 RPS24 RPS25 RPS26 RPS27 RPS27A RPS28 RPS29 RPS3 RPS3A RPS4X RPS5 RPS6 RPS6KA3 RPS7 RPS8 RPS9 RPSA RRAS RRAS2 RSU1 RTCA RTCB RTN2 RTN3 RTN4 RUVBL1 RYR1 S100A1 S100A10 S100A13 S100A4 SAMHD1 SAMM50 SAR1A SAR1B SARNP SARS1 SBDS SCCPDH SCP2 SCRN2 SDCBP SDHA SDHB SDHC SDR39U1 SEC13 SEC22B SEC23A SEC31A SELENBP1 SEPTIN11 SEPTIN2 SEPTIN7 SEPTIN9 SERBP1 SERPINA1 SERPINA3 SERPINA6 SERPINB1 SERPINB6 SERPINC1 SERPIND1 SERPINF1 SERPINF2 SERPING1 SERPINH1 SETD7 SFPQ SGCA SGCB SGCD SGCG SH3BGR SH3BGRL3 SH3GLB1 SIRT5 SLC25A11 SLC25A12 SLC25A20 SLC25A3 SLC25A4 SLC25A5 SLC25A6 SLC27A1 SLC2A1 SLC44A2 SLC4A1 SLIRP SLMAP SMS SMTNL1 SMTNL2 SMYD1 SNCA SND1 SNRNP200 SNRPA SNRPB SNRPD1 SNRPD2 SNRPD3 SNRPE SNTA1 SNTB1 SNTB2 SNX2 SNX29 SNX3 SOD1 SOD2 SOD3 SORBS1 SPCS3 SPEG SPR SPRYD4 SPTA1 SPTAN1 SPTB SPTBN1 SQSTM1 SRL SRP14 SRSF1 SRSF2 SRSF7 SSB SSBP1 SSPN ST13 STAC3 STAT5B STBD1 STIP1 STOM STRAP STUB1 SUB1 SUCLA2 SUCLG1 SUCLG2 SUGT1 SUMO2 SUN1 SUN2 SURF4 SVIL SYNC SYNCRIP SYNE2 SYNJ2BP SYNM SYNPO SYNPO2 SYNPO2L SYPL1 SYPL2 TACO1 TAGLN TAGLN2 TALDO1 TARDBP TBCA TCAF1 TCAP TCP1 TECR TF TFRC TGFBI TGM2 THBS4 TIMM44 TIMM50 TINAGL1 TKFC TKT TLN1 TLN2 TMED10 TMED9 TMEM11 TMEM143 TMEM14C TMEM205 TMEM38A TMEM38B TMEM43 TMOD1 TMOD4 TMT1A TNC TNNC1 TNNC2 TNNI1 TNNI2 TNNT1 TNNT3 TNPO1 TNS1 TNXB TOLLIP TOM1 TOMM70 TPD52L2 TPI1 TPM1 TPM2 TPM3 TPM4 TPP1 TPPP3 TPSAB1 TPT1 TRAP1 TRDN TRIM54 TRIM72 TRIM75 TRIP10 TSN TSPO TST TTN TTR TUBA4A TUBA8 TUBB TUBB4B TUBB6 TUBB8 TUFM TWF2 TXLNB TXN TXNDC17 TXNDC5 TXNL1 TXNRD1 U2AF1 UBA1 UBA2 UBE2D3 UBE2G1 UBE2I UBE2K UBE2L3 UBE2N UBE2V1 UBR4 UBXN1 UCHL1 UFM1 UGGT1 UGP2 UNC45B UQCR10 UQCR11 UQCRB UQCRC1 UQCRC2 UQCRFS1 UQCRH UQCRQ UROD USO1 USP13 USP14 USP5 USP9X VAMP3 VAPA VAPB VARS1 VAT1 VBP1 VCAN VCL VCP VDAC1 VDAC2 VDAC3 VIM VPS11 VPS35 VTN VWF WARS1 WDR1 XIRP1 XIRP2 XPNPEP1 XPO1 XRCC5 XRCC6 YBX1 YBX3 YTHDC2 YWHAB YWHAE YWHAG YWHAH YWHAQ YWHAZ ZYX

Column: 40478_2026_2363_MOESM3_ESM.xlsx-matrix23-GN_CHECK
Genes (1527): A1BG A2M AAMDC AARS1 ABHD14B ABI3BP ABLIM1 ABLIM2 ACAA1 ACAA2 ACADM ACADS ACADSB ACADVL ACAT1 ACO1 ACO2 ACOT1 ACOT13 ACOT2 ACOT9 ACP1 ACSL1 ACSL3 ACSS1 ACTA1 ACTB ACTG1 ACTN1 ACTN2 ACTN3 ACTN4 ACTR1A ACTR1B ACTR2 ACTR3 ACY1 ACYP2 ADAMTS20 ADD1 ADH1B ADH1C ADH5 ADHFE1 ADIPOQ ADPRHL1 ADPRS ADSL ADSS1 AFG3L2 AFM AFP AGL AGO2 AGT AHCY AHCYL2 AHNAK AHSA1 AHSG AIFM1 AIMP1 AIMP2 AK1 AK2 AK3 AKAP12 AKAP9 AKR1A1 AKR1B1 AKR1C2 AKR1C3 AKR7A2 ALAD ALDH1A1 ALDH1B1 ALDH1L1 ALDH2 ALDH3A2 ALDH4A1 ALDH5A1 ALDH6A1 ALDH7A1 ALDH9A1 ALDOA ALDOC ALYREF AMBP AMPD1 ANK1 ANKRD1 ANKRD2 ANP32A ANXA1 ANXA11 ANXA2 ANXA3 ANXA4 ANXA5 ANXA6 ANXA7 AOC3 AP1B1 AP2A1 AP2M1 APCS APEH APEX1 APMAP APOA1 APOA4 APOB APOBEC2 APOD APOE APOH APOL1 APOO APOOL APPL1 APRT AQP1 ARCN1 ARF1 ARF4 ARHGAP1 ARHGDIA ARHGDIB ARL3 ARL6IP5 ARL8B ARPC1A ARPC2 ARPC4 ARPC5 ARPC5L ASAH1 ASPH ASPM ASPN ASS1 ATAD3A ATIC ATL3 ATP1A1 ATP1A2 ATP1B1 ATP1B4 ATP2A1 ATP2A2 ATP2A3 ATP5F1A ATP5F1B ATP5F1C ATP5F1D ATP5F1E ATP5IF1 ATP5MC1 ATP5ME ATP5MF ATP5MG ATP5MK ATP5PB ATP5PD ATP5PO ATP6V1A ATP6V1B2 AZGP1 BAG3 BAZ1B BCAM BCAP31 BCAT2 BCKDHB BCL2L13 BDH1 BDH2 BGN BIN1 BKGD BLMH BLVRA BLVRB BMS1 BPGM BSG BTF3 BTF3L4 BZW2 C1QA C1QB C1QBP C1QC C3 C4A C4B C4BPA C4orf54 C5 C7 C9 CA1 CA2 CA3 CAB39 CACNA1S CACNA2D1 CACNB1 CACNG1 CACYBP CALD1 CALR CALU CAMK2A CAMK2B CAMK2D CAMK2G CAND1 CAND2 CANX CAP1 CAP2 CAPG CAPN1 CAPN2 CAPN3 CAPNS1 CAPZA1 CAPZA2 CAPZB CARNS1 CASQ1 CASQ2 CAST CAT CAV1 CAV2 CAV3 CAVIN1 CAVIN2 CAVIN3 CAVIN4 CBR1 CCT2 CCT3 CCT4 CCT5 CCT6A CCT7 CCT8 CD36 CD59 CD81 CD9 CDC37 CDC42 CDH13 CDV3 CELF2 CEP70 CES2 CFB CFH CFHR1 CFI CFL1 CFL2 CHCHD2 CHCHD3 CILP CILP2 CIRBP CISD1 CKAP4 CKB CKM CKMT2 CLEC3B CLIC1 CLIC4 CLIP1 CLTC CLU CMA1 CMBL CMPK1 CMYA5 CNBP CNDP2 CNN1 CNN3 CNRIP1 COBL COL12A1 COL14A1 COL15A1 COL18A1 COL1A1 COL1A2 COL3A1 COL4A1 COL4A2 COL5A1 COL5A2 COL6A1 COL6A2 COL6A3 COL6A6 COMT COPA COPB2 COPG1 COPS2 COPS3 COPS4 COPS6 COPS7A COPS8 COQ10A COQ3 COQ5 COQ6 COQ7 COQ8A COQ9 CORO6 COX4I1 COX5A COX5B COX6A2 COX6B1 COX6C COXFA4 CP CPA3 CPNE1 CPNE3 CPPED1 CPT1B CPT2 CRAT CRIP2 CRKL CROCC CRYAB CRYZ CS CSE1L CSNK2A1 CSRP1 CSRP3 CST3 CSTB CTBP1 CTSB CTSD CTSG CTTN CUL3 CUL5 CUTC CYB5B CYB5R1 CYB5R3 CYC1 CYCS CYRIB CZIB DAG1 DARS1 DBI DBN1 DCN DCPH1 DCTN1 DCTN2 DCXR DDAH1 DDAH2 DDB1 DDI2 DDOST DDT DDX1 DDX17 DDX19B DDX39B DDX3X DDX6 DECR1 DES DGLUCY DHRS7 DHRS7B DHRS7C DHX9 DLAT DLD DLST DMD DNAJA2 DNAJA4 DNAJB4 DNAJB6 DNM1L DNM2 DNMBP DNPEP DNPH1 DPP3 DPT DPYSL2 DPYSL3 DSG1 DSTN DTNA DUSP3 DYNC1H1 DYNC1I2 DYNC1LI1 DYNLL2 DYSF ECH1 ECHS1 ECI1 ECI2 ECPAS EDF1 EEF1A1 EEF1A2 EEF1B2 EEF1D EEF1G EEF2 EFEMP1 EHBP1L1 EHD1 EHD2 EHD4 EIF2S1 EIF2S2 EIF2S3 EIF3A EIF3B EIF3C EIF3D EIF3E EIF3G EIF3I EIF3J EIF3L EIF3M EIF4A1 EIF4A2 EIF4G1 EIF4G2 EIF4H EIF5 EIF5A ELAVL1 ELOB ELOC EMD EMILIN1 EMSY ENDOD1 ENDOG ENO1 ENO2 ENO3 ENOPH1 EPB41 EPB41L2 EPB42 EPDR1 EPHX1 EPRS1 ERC1 ERH ERLIN2 ERP29 ERP44 ESD ESYT1 ESYT2 ETF1 ETFA ETFB ETFDH F12 F13A1 F2 FABP3 FABP4 FABP5 FAH FAHD1 FAHD2A FAM162A FARSA FARSB FASN FAU FBLN1 FBLN2 FBLN5 FBN1 FBN2 FBP2 FDPS FECH FERMT2 FGA FGB FGG FH FHL1 FHL3 FHOD1 FIS1 FITM1 FKBP1A FKBP3 FLNA FLNB FLNC FLOT1 FLOT2 FMN2 FMOD FN1 FN3K FSCN1 FSIP2 FTH1 FTL FUNDC2 FUS FXR1 GALM GAMT GANAB GAPDH GARS1 GART GATD3 GBE1 GBP1 GC GCLM GDI1 GDI2 GET3 GGCT GGT5 GLIPR2 GLO1 GLOD4 GLUD1 GMPR GNA11 GNAI2 GNAS GNB1 GNB2 GNPDA1 GOT1 GOT2 GPD1 GPD1L GPD2 GPI GPS1 GPT GPX1 GPX3 GPX4 GPX7 GRB2 GRHPR GSN GSPT2 GSR GSS GSTA1 GSTK1 GSTM1 GSTM2 GSTM3 GSTO1 GSTP1 GSTT1 GSTZ1 GYG1 GYS1 H1-0 H1-10 H1-2 H1-4 H1-5 H2AC18 H2AC4 H2AX H2AZ1 H2BC21 H2BC4 H3-3A H3-7 H3C15 H4C1 HADH HADHA HADHB HAGH HBA1 HBB HBD HBG1 HBG2 HDGF HDHD2 HDHD5 HEBP1 HEBP2 HHATL HIBADH HIBCH HINT1 HK1 HLA-A HLA-B HLA-DRA HMBS HMGB1 HMGB2 HMGCL HMGN2 HNRNPA0 HNRNPA1 HNRNPA2B1 HNRNPA3 HNRNPAB HNRNPC HNRNPD HNRNPDL HNRNPF HNRNPH1 HNRNPH3 HNRNPK HNRNPL HNRNPM HNRNPU HP HP1BP3 HPRT1 HPX HRC HRG HSD17B10 HSD17B12 HSD17B4 HSD17B8 HSDL2 HSP90AA1 HSP90AB1 HSP90B1 HSPA1A HSPA2 HSPA4 HSPA5 HSPA6 HSPA8 HSPA9 HSPB1 HSPB2 HSPB3 HSPB6 HSPB7 HSPB8 HSPD1 HSPE1 HSPG2 HUWE1 IAH1 IARS2 IDH1 IDH2 IDH3A IDH3B IDH3G IDI2 IGFN1 IGLL5 ILF2 ILF3 ILK IMMT IMPA1 IMPA2 IMPDH2 IPO5 IPO7 IQGAP1 ISOC1 ISOC2 ITGA7 ITGB1 ITGB1BP2 ITIH1 ITIH2 ITIH4 ITIH5 ITSN1 IVD JCHAIN JPH1 JPH2 JSRP1 KARS1 KATNAL2 KCTD12 KERA KGD4 KHDRBS1 KIF4A KIF5B KLHL40 KLHL41 KNG1 KPNA3 KPNA4 KPNB1 L2HGDH LACTB LAMA2 LAMA4 LAMA5 LAMB1 LAMB2 LAMC1 LAMP1 LAMP2 LANCL1 LAP3 LASP1 LDB3 LDHA LDHB LDHD LGALS1 LGALS3 LHPP LMAN1 LMCD1 LMNA LMNB1 LMNB2 LMOD2 LMOD3 LNPEP LONP1 LPP LRP1 LRPAP1 LRPPRC LRRC20 LRRC39 LRRC47 LTA4H LUM LYPLA1 LYPLAL1 MACROD1 MACROH2A1 MAOB MAP2 MAP2K1 MAP2K2 MAP2K3 MAP2K6 MAP3K20 MAP4 MAPK1 MAPK12 MAPRE1 MAPRE2 MAPRE3 MAPT MAT2A MATR3 MAVS MB MBNL1 MCAM MCTS1 MCU MDH1 MDH2 ME1 ME2 METAP2 MFAP4 MFAP5 MGST3 MICOS10 MICOS13 MLEC MLF2 MLH3 MLIP MPC1 MPC2 MPI MPP1 MPST MPV17 MSN MT-ATP6 MT-CO1 MT-CO2 MT-ND1 MT-ND4 MT-ND5 MTAP MTCH2 MTHFD1 MTX2 MUSTN1 MVP MYBPC1 MYBPC2 MYBPH MYH1 MYH10 MYH11 MYH13 MYH14 MYH15 MYH16 MYH2 MYH3 MYH4 MYH6 MYH7 MYH8 MYH9 MYL1 MYL11 MYL12B MYL2 MYL3 MYL4 MYL5 MYL6 MYL6B MYL9 MYLK MYLK2 MYO18A MYO1C MYOC MYOM1 MYOM2 MYOM3 MYOT MYOZ1 MYOZ2 MYOZ3 MYPN NACA NAGK NAMPT NANS NAP1L1 NAP1L4 NAPA NAPRT NARS1 NAXD NAXE NCAM1 NDRG1 NDRG2 NDUFA10 NDUFA11 NDUFA12 NDUFA13 NDUFA2 NDUFA5 NDUFA6 NDUFA7 NDUFA8 NDUFA9 NDUFB10 NDUFB11 NDUFB3 NDUFB4 NDUFB5 NDUFB6 NDUFB7 NDUFB9 NDUFC2 NDUFS1 NDUFS2 NDUFS3 NDUFS4 NDUFS5 NDUFS6 NDUFS7 NDUFS8 NDUFV1 NDUFV2 NEB NEDD8 NEK9 NES NEXN NIBAN1 NID1 NID2 NIPSNAP2 NIPSNAP3A NIPSNAP3B NIT2 NLRX1 NME1 NME2 NNMT NNT NONO NOSTRIN NPEPPS NPLOC4 NPM1 NQO2 NRAP NSFL1C NT5C NT5C1A NT5C3A NTMT1 NTPCR NUCKS1 NUCLEOLIN NUDT16 NUTF2 OBSCN OCIAD1 OGDH OGN OLA1 OLFML1 OPA1 OPLAH ORM1 ORM2 OTUB1 OXCT1 OXSR1 P4HB PA2G4 PABPC4 PACSIN3 PADI2 PAFAH1B1 PAFAH1B2 PAICS PAK2 PALLD PALMD PARK7 PARP1 PARVA PARVB PBXIP1 PCBD1 PCBD2 PCBP1 PCBP2 PCMT1 PCOLCE PCYOX1 PDAP1 PDCD6 PDCD6IP PDGFRB PDHA1 PDHB PDHX PDIA3 PDIA4 PDIA6 PDLIM1 PDLIM3 PDLIM5 PDLIM7 PDXK PEBP1 PEPD PERM1 PFDN4 PFKL PFKM PFN1 PFN2 PGAM1 PGAM2 PGD PGK1 PGLYRP2 PGM1 PGM5 PGP PGRMC2 PHB1 PHB2 PHGDH PHKA1 PHKB PHKG1 PHPT1 PIGM PIN1 PITHD1 PKM PLCD4 PLEC PLEK PLG PLIN1 PLIN2 PLIN3 PLIN4 PLIN5 PLN PLS3 PLXNC1 PMPCB PNP PNPO PON1 POSTN PPA1 PPA2 PPBP PPFIA3 PPIA PPIB PPIF PPIL1 PPIL3 PPM1A PPM1B PPP1CB PPP1R12B PPP1R3A PPP1R7 PPP2CA PPP2R1A PPP2R2A PPP2R5A PPP3CB PRDX1 PRDX2 PRDX3 PRDX4 PRDX5 PRDX6 PRELP PREP PRG2 PRKAA2 PRKAB2 PRKACA PRKACG PRKAG1 PRKAR1A PRKAR2A PRKCSH PRKDC PRKRA PRMT1 PROB1 PRPS1 PRXL2A PSMA1 PSMA2 PSMA3 PSMA4 PSMA5 PSMA6 PSMA7 PSMB1 PSMB2 PSMB3 PSMB4 PSMB5 PSMB6 PSMB7 PSMC1 PSMC2 PSMC3 PSMC4 PSMC5 PSMC6 PSMD1 PSMD11 PSMD12 PSMD13 PSMD14 PSMD2 PSMD3 PSMD4 PSMD5 PSMD6 PSMD7 PSMD8 PSME1 PSME2 PTBP1 PTER PTGES2 PTGES3 PTGR2 PTMA PTPA PTPN11 PURA PURB PYGB PYGM QARS1 QDPR RAB10 RAB11B RAB14 RAB1A RAB1B RAB21 RAB2A RAB5B RAB5C RAB6A RAB7A RAC1 RACK1 RAD23A RAD23B RALY RAN RANBP1 RAP1B RARS1 RBBP4 RBM3 RBMX RBP1 RBP4 RCN1 RDX REEP5 RHOA RNF123 RNH1 RNPEP ROMO1 RPIA RPL10 RPL10A RPL11 RPL12 RPL13 RPL13A RPL14 RPL15 RPL17 RPL18 RPL18A RPL19 RPL21 RPL22 RPL23 RPL23A RPL24 RPL26 RPL27 RPL28 RPL3 RPL30 RPL31 RPL35 RPL35A RPL38 RPL3L RPL4 RPL5 RPL6 RPL7 RPL7A RPL8 RPL9 RPLP0 RPLP2 RPN1 RPN2 RPS10 RPS11 RPS12 RPS13 RPS14 RPS15 RPS15A RPS16 RPS17 RPS18 RPS19 RPS2 RPS20 RPS21 RPS23 RPS24 RPS25 RPS26 RPS27 RPS27A RPS28 RPS29 RPS3 RPS3A RPS4X RPS5 RPS6 RPS6KA3 RPS7 RPS8 RPS9 RPSA RRAS RRAS2 RSU1 RTCA RTCB RTN2 RTN3 RTN4 RUVBL1 RYR1 S100A1 S100A10 S100A13 S100A4 SAMHD1 SAMM50 SAR1A SAR1B SARNP SARS1 SBDS SCCPDH SCP2 SCRN2 SDCBP SDHA SDHB SDHC SDR39U1 SEC13 SEC22B SEC23A SEC31A SELENBP1 SEPTIN11 SEPTIN2 SEPTIN7 SEPTIN9 SERBP1 SERPINA1 SERPINA3 SERPINA6 SERPINB1 SERPINB6 SERPINC1 SERPIND1 SERPINF1 SERPINF2 SERPING1 SERPINH1 SETD7 SFPQ SGCA SGCB SGCD SGCG SH3BGR SH3BGRL3 SH3GLB1 SIRT5 SLC25A11 SLC25A12 SLC25A20 SLC25A3 SLC25A4 SLC25A5 SLC25A6 SLC27A1 SLC2A1 SLC44A2 SLC4A1 SLIRP SLMAP SMS SMTNL1 SMTNL2 SMYD1 SNCA SND1 SNRNP200 SNRPA SNRPB SNRPD1 SNRPD2 SNRPD3 SNRPE SNTA1 SNTB1 SNTB2 SNX2 SNX29 SNX3 SOD1 SOD2 SOD3 SORBS1 SPCS3 SPEG SPR SPRYD4 SPTA1 SPTAN1 SPTB SPTBN1 SQSTM1 SRL SRP14 SRSF1 SRSF2 SRSF7 SSB SSBP1 SSPN ST13 STAC3 STAT5B STBD1 STIP1 STOM STRAP STUB1 SUB1 SUCLA2 SUCLG1 SUCLG2 SUGT1 SUMO2 SUN1 SUN2 SURF4 SVIL SYNC SYNCRIP SYNE2 SYNJ2BP SYNM SYNPO SYNPO2 SYNPO2L SYPL1 SYPL2 TACO1 TAGLN TAGLN2 TALDO1 TARDBP TBCA TBXT TCAF1 TCAP TCP1 TECR TF TFRC TGFBI TGM2 THBS4 TIMM44 TIMM50 TINAGL1 TKFC TKT TLN1 TLN2 TMED10 TMED9 TMEM11 TMEM143 TMEM14C TMEM205 TMEM38A TMEM38B TMEM43 TMOD1 TMOD4 TMT1A TNC TNNC1 TNNC2 TNNI1 TNNI2 TNNT1 TNNT3 TNPO1 TNS1 TNXB TOLLIP TOM1 TOMM70 TPD52L2 TPI1 TPM1 TPM2 TPM3 TPM4 TPP1 TPPP3 TPSAB1 TPT1 TRAP1 TRDN TRIM54 TRIM72 TRIM75 TRIP10 TSN TSPO TST TTN TTR TUBA4A TUBA8 TUBB TUBB4B TUBB6 TUBB8 TUFM TWF2 TXLNB TXN TXNDC17 TXNDC5 TXNL1 TXNRD1 U2AF1 UBA1 UBA2 UBE2D3 UBE2G1 UBE2I UBE2K UBE2L3 UBE2N UBE2V1 UBR4 UBXN1 UCHL1 UFM1 UGGT1 UGP2 UNC45B UQCR10 UQCR11 UQCRB UQCRC1 UQCRC2 UQCRFS1 UQCRH UQCRQ UROD USO1 USP13 USP14 USP5 USP9X VAMP3 VAPA VAPB VARS1 VAT1 VBP1 VCAN VCL VCP VDAC1 VDAC2 VDAC3 VIM VPS11 VPS35 VTN VWF WARS1 WDR1 XIRP1 XIRP2 XPNPEP1 XPO1 XRCC5 XRCC6 YBX1 YBX3 YTHDC2 YWHAB YWHAE YWHAG YWHAH YWHAQ YWHAZ ZYX
